Paper: PMC3675842
Gene lists read by software from the paper's tables and supplementary files (Rummagene). Names were converted to human gene symbols, whatever the organism studied; row order is not kept.

Column: mp400011g.nxml--Unnamed_0
Caption: value,9 but the high lipophilicity of the P-gp inhibitors (e.g., clog P tariquidar = 6)**2**  Calculated Values of Receptor Density for Various Efflux Transporters Expressed in Human, Monkey, and Mouse BrainsageneABC TransportersABCA2ABCA8ABCB1ABCC4ABCG2SLC TransportersSLC1A3SLC2A1SLC2A3SLC3A2SLC6A12SLC7A1SLC7A5SLC16A1SLC19A1SLC29A1ReceptorsINSRLRP1TfR1
Genes (17): ABCA2, ABCA8, ABCB1, ABCC4, ABCG2, INSR, LRP1, SLC16A1, SLC19A1, SLC1A3, SLC29A1, SLC2A1, SLC2A3, SLC3A2, SLC6A12, SLC7A1, SLC7A5
